Source: Rummagene, which extracts columns of genes from supplementary tables. Genes are given as human symbols even where the study used another organism, and not in the table's order.

Genes (8): CSMD1, DOT1L, ITGAM, MYC, OPN3, SPAG5, SYNE2, USP13
Column: 41598_2024_Article_64169.nxml-Table_2-Rare_variants_top_15_analysis

Genes (11): AVL9, BRCA2, ELAVL1, FANCI, HDAC9, ITGAV, LATS1, MITF, POT1, RYR3, UNC93A
Column: 41598_2024_Article_64169.nxml-Table_2-Unnamed_7

Paper: PMC11169219
